Source: Rummagene, which extracts columns of genes from supplementary tables. Genes are given as human symbols even where the study used another organism, and not in the table's order.

Genes (78): JAK1, JUN, IL33, CXCL8, RET, IL1B, CXCL3, MIF, CEBPA, HMGB1, CEBPB, IL2, OSM, TNFSF11, MAP3K14, CCL5, PRKCA, TLR3, IL18, RELA, JUNB, MAPK8, ICAM1, IL7, TP63, JAK2, ECSIT, CD40LG, TLR4, STAT4, TNFSF12, CXCL2, IL17RA, RPSA, IL17F, TLR5, TNF, TNNI3, SPHK1, IFNG, MAPKAPK2, EDN1, CHUK, TNFSF14, CSF2, TNFRSF1A, CD14, CD40, MAP2K1, IKBKG, TNFSF13B, IL36A, SRC, C5, MAPK1, IRF6, IL17A, FOXO1, TLR2, EGR1, CEBPE, IL10, ZFP36, EIF4E, IL5, TNFRSF1B, SFTPA1, IKBKB, IL15, RIPK2, FOXL2, LCN2, IL6, PRKCD, CXCL12, GSK3B, IL1A, HIF1A
Column: NIHMS1000160-supplement-Supplementary_Table_3.xls-Sheet0-2000-2018_QIAGEN_All_rights_reserved
Caption: (OE-WT-Mock) and (2)C. muridarum-infected wild-type (OE-WT-Cm)vs C. muridarum-infected TLR3-deficient OE cells (OE-TLR3KO-Cm) (Table 3, **Supplementary Table 3**)

Paper: PMC6937138
